Paper: PMC9445252
Gene lists read by software from the paper's tables and supplementary files (Rummagene). Names were converted to human gene symbols, whatever the organism studied; row order is not kept.

Column: fgene-13-949852.nxml--Gene
Caption: were divided into high-risk and low-risk groups based on the median risk score (54.869275). **Table 1**  Genes used for model building and their CoefficientsDLATSNX3TTC3PHF20RTN4SURF4SDC1KDELR2BAMBIANXA5RBP1TPT1MARVELD1MDKRPLP1ETV6
Genes (16): ANXA5 BAMBI DLAT ETV6 KDELR2 MARVELD1 MDK PHF20 RBP1 RPLP1 RTN4 SDC1 SNX3 SURF4 TPT1 TTC3
